Paper: PMC9823131
Source: Rummagene, which extracts columns of genes from supplementary tables. Genes are given as human symbols even where the study used another organism, and not in the table's order.

Column: main.nxml--Gene_names
Caption: that potentially regulate EGFR trafficking was based on literature reviews and our SILAC MS (**Table 2**)  Proteins identified with SILAC MS tested in secondary siRNA screen for their effect on EGFR phosphorylation at Y1173PDLIM5PICALMFERRAPH1SNAP23ITGB4TBC1D5ARHGEF12FNTAPRKAR2APRRC1TOB1ARMC8ITGA6MVPCNOT7ANXA7PLAAVPS35PRKACBFAM162AMYH9ATP6V1DFLOT1SQSTM1GNAI1GNG12DPYSL2ATP6V1C1CNPY3PRKAR1AMTMR12FLOT2EPS15L1
Genes (53): MVP DDB1 TMX1 PICALM PPIB ARHGEF12 RCBTB2 RUVBL2 SNAP23 PRKAR2A PUS7 FER RTN3 TXNRD1 PPL ARMH3 VPS35 TBC1D5 GSTP1 ITGA6 EPM2AIP1 PGGT1B HLA-A SERPINH1 CLCN3 PRRC1 CPS1 TMPO CRTAP KCNK1 UBR2 POLR2L TOB1 ITGB4 CNOT7 PDLIM5 ANXA7 TSC22D1 PCMTD1 TUBA4A DECR1 PRDX5 PLAA RAPH1 PLOD2 FNTA TLE5 XTBD1 PLOD1 RPL38 ARMC8 TLE3 TRIP13

Column: main.nxml--Gene_names_1
Genes (71): ASL PSME2 TMEM160 MYH9 NUFIP2 MTMR12 ASPH XRCC6 RPS29 DPYSL2 EPS15L1 CRMP1 TRIM11 ARHGAP45 ATP6V1G1 BNIP3L ENO1 ACTB APPL1 XRCC5 KRT1 GNG12 PDHB HSPB1 EEF1B2 PSME1 MYL9 ATP6V1B2 FLOT1 BRCC3 PGAM5 YWHAE STOM RPA2 H4C1 TFRC PRKAR1A HSPE1 GTF2I ATP6V1C1 FLOT2 MSH2 KLHL5 STOML2 EZR MGST2 CAPZB BANF1 BABAM2 PRDX4 TMOD3 DLAT PDHA1 ATP6V1D CAPZA2 FLNA MYL6 LRRC40 ALDH3A2 ACTBL2 DPYSL3 MOCS2 ATP6V1A PHB2 PHB1 ERH SQSTM1 IPO5 ATP6V1E1 CBFB CBR1

Column: main.nxml--Gene_Symbol
Genes (34): PLAA FAM162A PRRC1 ATP6V1D CNPY3 MYH9 GNG12 ITGA6 ITGB4 SQSTM1 FER PICALM TBC1D5 ARHGEF12 GNAI1 TOB1 FLOT2 FLOT1 ARMC8 FNTA EPS15L1 PRKAR2A RAPH1 PDLIM5 SNAP23 ATP6V1C1 ANXA7 PRKACB CNOT7 PRKAR1A DPYSL2 MVP VPS35 MTMR12

Column: mmc2.xlsx-proteins-Unnamed_2
Caption: Table S1
Genes (980): PARVA RACK1 FLOT2 TRAPPC3 LRRC40 KPRP CAMK2D HDAC3 RPS3 AP2A1 YARS2 KIF5B SNRPD3 SRI PSMC2 SNX27 SDHB GTF2H4 MDH1 CARM1 SHMT1 TUBGCP2 POF1B ATP5F1D TSN PPIH HNRNPF RTRAF DUT ASPH HADHA PDCD2L GPX3 DPF2 PAICS DYNLL2 CAND1 TNR GGCT SMARCB1 SNRPA1 NUDT16L1 ATXN2L CSNK1A1 APOB MTHFD1L PSMD12 DOCK5 AHNAK ELAVL1 CDKN2AIP ARID2 RPS14 MSI2 CTNNA1 RPAP3 MED31 ACAD8 SIGMAR1 S100A9 CAPZA1 SDF2 BABAM1 PTPRF CNOT11 TRAPPC2L ERICH6B MRPL11 PGAM5 PSMB1 ITIH4 RPL36 SYMPK PDCD10 SUPT4H1 TGM3 ATXN10 PPIL3 PRKAG1 UTS2 NUFIP2 TLE3 RO60 PTPRS ATP5F1B VCL HARS2 MYH14 S100A14 CNN2 LDB1 CHCHD3 PHF5A HNRNPAB TOB1 PKM RPL30 SF3B2 RELCH IPO5 ATP6V1D MRPS31 QKI TMEM160 ERH GPN1 MTX2 SF1 MRPL53 RBM17 S100A8 WNK1 STOM MAP4 AP2S1 H1-10 GLYR1 TMCO1 SDF2L1 HNRNPU NDUFAF3 TRAPPC1 RAPH1 FGG NUP93 MTREX COPS3 CPS1 RPS19 XPO1 FNBP4 RFC2 DPYSL2 SSBP1 CDK1 MRPL13 PCBP1 KICS2 VPS35 ATP6V1G1 PTCD3 MRPL1 FBXO21 MED25 DERA SLC25A3 SNAP23 RBM14 RBMS3 CCNC TSLIG3B FAM120A PSMA3 CDKN2C ACTG1 NCCRP1 PRKAR1A AGMAT HNRNPH3 UCHL5 EIF2A EBP BCL7C EIF4E2 EIF6 SF3A1 SEC22B RPS29 SZRD1 MRPS22 NT5E POLR2L APOC3 LGALS3BP CSTF2T RPS2 FNTA DNAJA3 WIPF1 BAIAP2 MYO1B CTBP2 DPYSL3 NUP88 EXOSC1 ANXA13 PPIL1 MSH2 MRPL30 PDCD6 DNAJB1 YBX1 S100A4 MAT2A DNAJC10 SAE1 MED24 SERPINB3 MOCS2 SMU1 SCLY MRPS33 NCBP1 C3 MRPL19 MRPL39 MTERF3 TMOD3 SLC25A5 PHB1 FLOT1 EIF3F SERPINH1 CLPP PLEC YIF1A TFRC MIF4GD ARMH3 TUBA1B RPL22 BNIP3L HNRNPA3 CAPNS1 ARHGAP45 NGRN NCBP2 MIF DNAJC8 CLTC KCNK1 RPS28 CLCN3 RUVBL1 MBNL1 CLIC1 SEC13 SMARCD3 RPL27 PFN1 SRFBP1 PSMD5 TRMT112 TRIM3 MRPS18A POLR2E BABAM2 SLC7A5 PCMT1 HSPA9 XRCC6 HSPA4 MED1 DAD1 U2AF2 ATP6V1C1 LDHA CSE1L PRKRA PRPF19 EPPK1 ALDH3A2 EPS15L1 MRPS7 NUP50 PUF60 RCBTB1 TRAPPC6B RPN2 H1-5 PPA2 ACLY PDLIM5 CBL VKORC1 TAB1 GRB2 RPL28 SRP9 MORF4L1 ENO1 RPL29 CBX3 SHKBP1 NACA TSLIG2 PRDX3 GORAB HSPE1 EMG1 MRPS2 MVB12A HNRNPA2B1 PAIP2 APPL1 EEF1B2 HLA-A YWHAG PTBP1 MTMR2 VAPA DDX41 RPA2 EIF4E SYNE2 EIF2B1 LGALS1 DDB1 DDOST CS S100A7 ARPC5L ANXA11 IGF2BP3 HNRNPC NDUFA2 EXOSC6 MRPL17 SUPV3L1 CD59 MED14 DCTN2 ACTB NUDT21 MRPL21 FABP5 GPX1 PRPS2 TMPO RTN3 PDLIM2 GOLGA2 B2M LGALS7 CHLSN ARHGEF12 CAPG CNPY3 EIF3E DNTTIP1 RPLP1 TFG FUBP1 TXN TBC1D5 PDIA6 SF3A2 CLTB DDX39B DNAH14 C12orf57 DKC1 GAPDH MRPL49 PYCR1 JUP CALML5 MED10 MRPL58 COPB1 COA3 LRRC8A AIFM1 LCN2 CNOT9 TF AIMP1 AP4S1 UQCRC2 YWHAE NOC4L NCOA6 AHCY MED29 SNRPD1 ILF2 FKBP14 CDSN ZNF207 S100A11 HSP90AB1 TMED10 SERPINB5 ARF4 ACOX3 GPS1 PDZD11 CISD2 HSPD1 DSG1 RBX1 MRPS24 PRDX1 CLU ASL RFC5 RTCA COX4I1 TCAF1 PSMD13 SERBP1 TALDO1 EPRS1 TRIR RPS20 MTAP PSME1 ABRAXAS1 RPL35 SNRPG TARDBP C1D FER PRDX5 FH CRABP2 DSC1 RPL23 MED21 SF3B6 OPA1 ATP6V1A GTF2I COPS5 GCDH CRMP1 MORF4L2 GSTM3 MTMR1 CNOT10 COMMD9 PHGDH MRPS35 MRPL14 TXNDC5 DCTPP1 EZR SF3B4 CTSA SRCAP MED16 MRPL40 PFDN1 MICALL2 DNAJC9 GNG5 A2M CSRP1 MRPL9 PRDX2 SRPRB ARG1 CASP14 RPS16 RSU1 GRN PSMB2 CBFB TCHH RBMS2 NONO LYZ SMARCA4 GATD3 EEF1G PLAA LMO4 CBR3 MRPL46 YWHAB AP2B1 FLNA FUS PDHA1 CSTF3 ATP6V1F MED28 VPS29 MRPL16 PPP2R1A NSMCE1 BRK1 MRPL28 SEC23A KIF20B YWHAQ RCL1 EIF3I SNAPIN A2ML1 PKP1 AP3S1 H3C15 RPS9 KRT1 NLRP4 JCHAIN MAT2B MIOS PAXX DDX6 RPLP2 SNRPE DLAT HAL MED23 PPIA MMAB TRIM28 CAP1 CNOT2 CAT ATXN2 GSTP1 POLR2K RPL38 ADSL PFDN5 TRIM32 MAGOHB RMI2 TMEM109 MYL9 PSMD11 MRPL50 PPIB PYM1 MCTS1 SPIN4 MRPS9 CCT7 SSR4 BLMH ELOB SNRPA SSB KRT18 INO80C VDAC1 ILF3 ECM1 VWA8 RPS15 DNAAF10 HNRNPM MED9 FAU KHSRP BSG PFDN2 HNRNPDL HSPA8 STOML2 RPS11 POLR2H NCKAP1 RUVBL2 CNOT1 NDUFB6 BAG3 TTN BCKDHA CPSF7 SF3B5 SKP1 BANF1 DCD STRAP WDR77 ACSL3 RPS18 CDK2 ANXA1 PRKDC MACROH2A1 G3BP2 TPI1 HSD17B4 PRIM1 PSMB5 PSMA5 RPL10A PSMA4 MED11 RPL21 TUBA4A LIN7C DAZAP1 CCT2 COPE CKAP4 H3C1 DRG1 HSD17B10 HNRNPL RPL31 SSBP2 ALDH1B1 PCNP PRDX4 FIBP USP8 DDX1 MED8 HSP90AA1 PSMD6 SEC31A HNRNPA0 KPNA2 EXOSC5 MRPS25 DHX15 TSC22D1 HIGD1A GSDMA PSME2 MED6 WDR82 TLE5 PFDN6 SMARCE1 ABCD4 PCID2 LYRM4 S100A6 BIN3 CCT8 IMPDH2 PHB2 MRPL43 UBAP2L C1QBP TUBGCP4 HSPA4L HSPH1 CCT4 ARPC2 TRAPPC4 MED17 PRPS1 FGB RPS5 MED19 TRIP13 CORO1C TRIM11 LAMB1 DECR1 SMARCC2 CTBP1 PEF1 ITGB4 NUDC ARHGAP29 ACTR2 ATP5PB HADHB CHMP1B H4C1 XRCC5 GTF2H3 HNRNPK ACAD11 CORO2B PIGR RLIG1 COPS6 PLOD1 COLGALT1 SCYL2 RNMT ERGIC1 MRPS6 RPS12 SKIC3 CPSF3 DSP PDHB NUP98 PSMD8 PICALM MED15 SNU13 SF3B1 COPS7A CNOT3 RALY XTBD1 IVL UGDH LARP1 HNRNPD RPL13 IGF2BP1 HMGCS1 RFC4 RARS1 SQSTM1 ATP1B3 TMEM33 MRPS26 PBDC1 TRUB2 SRP14 LTF CRTAP MCRIP1 RPS13 RPIA RBM12 FASN HACL1 G3BP1 TREX1 PRKAR2A S100A10 TSLIG3A MRPS10 DNPEP CDC42 DSC3 ANAPC5 SEC24C SF3A3 DSTN GRPEL1 RBM3 MRPS17 PABPC4 PCMTD1 SAP18 MYCBP SLIRP SNRPD2 PABPN1 UBE2I SERPINA1 MRPS16 PPP1CA MRPS23 TREX2 CDK9 DHX9 PAIP1 MED27 ATP1B1 MRPS27 HAUS1 EIF3M SEH1L CFL1 SFN TIAL1 TPP2 RPA1 SS18 COPS4 CDC23 MRPS18B CHTF8 ATP5MG LMNA MRPL52 RPS21 ARHGDIA SEC23B RAB7A EIF3G PYCR3 TMEM43 MTHFD1 RPS3A TMX1 TUFM ATP5F1A RPL23A CSTB RBMS1 SERPINB12 EXOSC7 TUBE1 CCT3 IRF2BP2 RER1 NELFB FAM162A EXOSC2 YWHAZ MRPL10 ACAD9 CBS CHMP4B TCP1 FASTKD2 MRPL34 IARS1 POLR2G POLR2D ARL1 LGALS3 OGT FGA RNH1 MED18 ATP5MK PGGT1B HSPB1 MRPL22 MYLK BUB3 FUBP3 SSBP3 SFPQ VPS28 UGGT1 TAGLN2 SLC3A2 ALDOA CALML3 ARPC5 BYSL EIF4A3 MGST2 ACTBL2 CNOT7 CSTA NUP188 IDH3B HSPA5 KPNB1 GPX4 BRCC3 SBSN HSPA1A ROGDI ARHGAP17 DYNLL1 SMARCD1 MYL6 TGM1 DLST NDUFV2 SNRPB2 SNX5 PFN2 RPL8 PPL CCT6A PRDX6 IDE TIA1 ARID1B SNRPF EPM2AIP1 PYGO2 CCNK ANXA7 PSMD7 LRPPRC TFAM SEC24A GOLPH3 EEF1D SEC61B RAE1 OTUD4 EIF3K MED7 MED20 MRPL4 MED22 SMARCC1 PRRC1 ARPC3 PUS7 AZGP1 ALDH7A1 IPO7 RCBTB2 P4HB SNRPC DECR2 RPRD1B PARVB VCP MVP PRMT5 CSTF2 MAPK14 RPA3 POLR2C ERAL1 RTCB GMPPB PLOD2 NUCLEOLIN RPL12 RPL11 NME6 VASP MRPL18 EIF3L ATP6V1B2 MTDH HPRT1 DAP3 CAPZB PGP GSR LSM12 SLC25A6 TRAPPC5 CACYBP RAN SMARCD2 COPS8 CAPZA2 ACOX1 CLTA LDHB TBC1D10C ALYREF EEF2 AHSG KCTD3 MRPL44 MTMR12 YBX3 WDR5 TRIM21 ARMC8 BAG2 PPP1CC CDKN2A RTN4 RFC3 MYH9 ISOC1 NUP54 EVPL ITGA6 MCRIP2 CNBP ATP6V1E1 SERPINB4 RPS7 TXNRD1 KLHL5 NDUFS3 MT-ATP6 LANCL1 SYNCRIP UBAP2 TYMP RPS15A ACTL6A PSME3 RPS25 PDCD6IP PARP9 MAGT1 SPTAN1 RPL9 TKT CTSB SEC24D CBR1 MYL6B UBR2 PPP1CB GPX5 ACOT9 CAPRIN1 PDIA3 GNG12 S100P CTSD EWSR1 COXFA4 CCT5

Column: mmc3.xlsx-Sheet1-Unnamed_0; mmc1.docx-0-Gene
Caption: Table S2
Genes (6): EPGN BTC AREG EGF EREG TGFA
